Gene lists read by software from the paper's tables and supplementary files (Rummagene). Names were converted to human gene symbols, whatever the organism studied; row order is not kept.

Genes (19): AGFG2, ARHGAP4, ATN1, BAZ2B, BYSL, CARD6, ELMO2, GPHRA, HSF1, ITGB2, LZTS2, OSBPL8, PARP8, PDE4B, RAC2, RPL39, TRAF7, TUBG1, USF2
Column: 40104_2023_861_MOESM5_ESM.xlsx-Supplementary_table_3-Unnamed_63
Caption: We identified 3**5**  Additional file 5. Annotated results of eQTL analysis using the GTEx framework and additive model

Genes (62): ABTB1, AKNA, AKR7A2, AP1B1, AP5Z1, APBA3, ARHGDIA, ARHGEF1, ARPC1B, BLMH, BRD8, CALM3, CNDP2, CNPY3, COPE, CYBA, DBN1, DDX20, EEF1D, ERCC2, FASTK, FEM1A, FERMT3, GPAA1, GRN, GUK1, LIMD2, LRCH4, LZTR1, MAST2, NR1H2, NUDCD3, PALM, PCSK7, PGGHG, PHRF1, PNPLA6, PSMA2, PSMC2, PTPN23, PYGB, RAB5B, RALGDS, RING1, RPL28, RPL8, RPS6KA4, RPS9, RRAGA, SH3GLB2, SLC25A44, SNRNP40, STK38, TBC1D10C, TCF25, TIMCC, TSC22D4, TWF2, UBE2Q1, VPS28, ZBTB7B, ZGPAT
Column: 40104_2023_861_MOESM8_ESM.xlsx-Supplementary_table_5-Unnamed_67
Caption: We also identified 930 significant eQTLs following a dominance allelic relationship (Additional file **8**)  Additional file 8. Annotated eQTL results with edgeR framework and ANOVA model

Genes (99): ADH5, AKNA, AP1B1, APBA3, ARHGDIA, ARHGEF1, ARRDC1, BABAM2, BCKDHA, BLMH, BRD8, BUD31, CAPN1, CCDC22, CLCN7, CNDP2, COASY, COG1, COPE, CRIP1, CYBA, DBN1, DDX20, DENND1C, EEF1D, EHMT2, EIF2B3, ERCC2, FASTK, FHOD1, FLNA, GMEB2, GRN, GSN, GUK1, HDAC1, HNRNPM, IK, IKBKG, IRF7, KEAP1, LDHB, LYPLA2, LZTR1, MAST2, MATK, MICAL1, NAPA, NOP53, NR1H2, NUDCD3, PARK7, PCSK7, PDK3, PFKP, PGGHG, PIN1, PML, PRPF4, PTPN23, RAB3IP, RAB5B, RALGDS, RING1, RNF123, RNF126, RPA2, RPL28, RPS6KA4, RPS9, SBNO2, SCYL1, SF3A3, SINHCAF, SKAP1, SLC12A9, SLC25A44, SLC35B2, SNX12, STK38, TBC1D10C, TCF25, TIMM50, TMBIM6, TMC8, TNK2, TRIM28, TSC22D4, U2AF2, UBE2O, UCKL1, USP20, USP27X, VPS28, WARS2, WDR77, WDR81, WDR83, ZBTB7B
Column: 40104_2023_861_MOESM9_ESM.xlsx-Supplementary_table_7-Unnamed_8
Caption: stringent threshold of significance for the eQTLs (P < 5 × 10–10), we subset 1**9**  Additional file 9. Gene ontology analysis of genes whose expression are influenced by SNPs

Genes (22): APOL3, ATL3, BCDIN3D, BLK, C1QC, CSF3R, DNAH17, FANCD2, GEMIN5, HSPA9, KIT, KPNB1, LMBR1L, NNT, NOL12, OIP5, PCSK7, PIGU, RPA1, RPL12, SEC22B, TSG101
Column: 40104_2023_861_MOESM4_ESM.xlsx-Supplementary_table_2-Unnamed_95
Caption: mapped to the genes: ASCC1, BOLA-DQB, FAF2, IARS2, MGST2, MRPS9, NECAP2, TRIP11 (Additional file **4**)  Additional file 4. Annotated results of eQTL analysis using the GTEx framework and ANOVA model

Genes (7): ASCC1, FAF2, IARS2, MGST2, MRPS9, NECAP2, TRIP11
Column: 40104_2023_861_MOESM4_ESM.xlsx-Sheet1-Unnamed_55
Caption: mapped to the genes: ASCC1, BOLA-DQB, FAF2, IARS2, MGST2, MRPS9, NECAP2, TRIP11 (Additional file **4**)  Additional file 4. Annotated results of eQTL analysis using the GTEx framework and ANOVA model

Genes (20): ARHGAP4, BCL2L15, BMF, CLNS1A, EFHD2, FBXO34, GNG7, HMGXB4, HSPD1, IMMP1L, LMBR1L, NRF1, PARP8, PDP2, RAB3D, TARDBP, THEMIS2, VMAC, WASF2, ZDHHC7
Column: 40104_2023_861_MOESM4_ESM.xlsx-Sheet1-Unnamed_65
Caption: mapped to the genes: ASCC1, BOLA-DQB, FAF2, IARS2, MGST2, MRPS9, NECAP2, TRIP11 (Additional file **4**)  Additional file 4. Annotated results of eQTL analysis using the GTEx framework and ANOVA model

Paper: PMC10161580
